Source: Rummagene, which extracts columns of genes from supplementary tables. Genes are given as human symbols even where the study used another organism, and not in the table's order.

Genes (317): ITGB7, PHF5A, MATK, ITK, BMX, CTNNAL1, CAMP, STXBP5, STAT3, NDST1, SLC26A8, SORL1, LMNB1, ZNF467, MCEMP1, CLIC3, PPP3CC, TCN1, TM9SF2, MTX1, CLEC4E, CASP1, ORM1, CD247, KIF1B, MAL, TMC6, DDX17, DEFA4, ANKRD22, PGLYRP1, SPTAN1, ZNF230, CA1, ABHD5, SLPI, SKAP1, SESN3, LHFPL2, TST, IFI27, ORMDL3, ITGAM, EMILIN2, DRAP1, GPR160, GK, HAPLN3, ZNF146, RPS5, ABLIM1, GRAP, BANK1, TNFRSF25, IGF2R, IRAK3, CCR7, IL11RA, BAZ2B, LCN10, MCCC1, NFIL3, C1QC, XAB2, LAMP2, TIMM8A, FIS1, FCER2, MAPK14, XRCC2, PRPF31, COX7B, DUSP1, CNIH4, LIME1, CEACAM6, MFGE8, CNTNAP2, PDZK1IP1, UBE2S, ECHDC3, ZNF337, SAE1, CD6, APRT, WDR46, SPIB, ZNF593, TCL1A, MBOAT2, SLC22A15, MOSPD2, IQGAP1, TSPAN3, CD3D, S100P, IL32, SORT1, CLEC4D, AKR1C3, HPSE, KCNJ2, ZNF536, FBXO30, LDLRAP1, CA4, FCHO2, SAP30, GYG1, CAMK1, HSDL2, MMP9, CD72, DPYD, NELL2, CRISPLD2, EIF4E3, ADAM10, LRG1, SKAP2, SIGLEC5, PLCG1, SHKBP1, ST6GALNAC3, DOCK5, ZNF548, LEF1, PLSCR1, ARL6IP4, PTGDR, VPREB3, CPEB4, IL27RA, PDK4, ECHDC2, MAP3K2, MAOA, SLC11A1, OLR1, DYSF, SOX8, BEX2, NQO2, TRIB2, CD19, ANTXR2, CCPG1, FLT3LG, BACH2, GZMM, EVL, CR1, CXCL16, XK, WSB1, NUP210, SHOX, CD160, RPS28, NGRN, CD163, DNMT1, PLXDC2, HTRA1, GOLGA8A, KBTBD7, LTB, HAL, CLEC5A, ARK2C, CD74, B3GNT5, CD8B, FCGR1A, CASP5, SRPK1, ANXA3, ITM2C, CLC, GIPC1, THBS1, TRIB1, FBN2, FHIT, B3GALT6, VSIG4, TRPV2, SLC2A3, SH3PXD2A, FOLR3, OSGEP, KLHL8, F5, IL18RAP, CKAP4, HP, CEACAM8, IMPDH2, LIN7A, ICOS, TCN2, RASGRP1, SNRPA1, TLR5, EPB41L3, IL7R, SLC25A42, LILRA5, BCL2A1, PLEKHB1, IL1R1, LY96, MAN1C1, RBM38, PTGS2, PURA, IL18R1, NDUFB3, RRM2B, MLLT6, PPP4R1, LECT2, GZMK, S100A12, CSTA, HDAC4, PRSS33, PPP3R1, GADL1, DSC2, CD79A, CRIP2, ZNF30, DPM2, ID3, PRRG4, ABCA1, TSEN34, DDX24, MIF, INSC, DAAM2, TMEM45B, PLEKHA1, SHMT2, SAMSN1, GRB10, VNN1, GLYATL1, IL23A, PIK3CG, ICAM2, ALKBH2, TRAPPC6A, TSPAN13, OLFM4, CPD, RPS23, NCR3, ARG1, TFDP1, CHMP7, KCNJ15, ZNF439, ADM, PACSIN2, AIP, DHRS3, RAB32, EIF2AK2, MFNG, ROPN1L, CARD11, FKBP5, GAGE1, BIRC2, RYBP, ATP11B, BCL9L, TXN, IL2RB, ANXA1, TPST1, RRS1, SOCS2, KCTD5, ANKRD50, RRAGD, ALKBH7, NSUN7, OCIAD2, OLIG2, PASK, GNB4, CD40LG, PPFIBP1, RPAIN, SIPA1L2, ZNF438, ACSL1, SPOCK2, BCAS4, TUBB, EPHX2, CYP1B1, CDC25B, HECW2, ARL2, ZNF83, SPTLC2, ETS1, HSP90AB1, MRPL41, SLC22A4, ERP29, CFD, SIRPB1
Column: 12035_2025_4953_MOESM6_ESM.xlsx-Table_S2_合并数据差异表达mRNA-Unnamed_0

Genes (101): LIG1, NIPSNAP1, EXOSC5, PLCG1, MFGE8, CD19, ITPA, DDX56, CD79A, LTB, LIME1, CCR7, CD72, PCSK7, MRPL41, TRAPPC6A, PURA, DHRS3, IL11RA, GRAP, SUSD3, TRAP1, BCL9L, ZNF593, TNFRSF25, SAE1, SIGIRR, ILF2, OSGEP, AIP, DCPS, PELP1, HDAC1, CDC25B, TMEM134, MRPS9, RNASEH1, ZNF337, MRPL34, GIPC1, TRRAP, ST6GALNAC6, RANGAP1, CIB1, CLPP, ANKRD22, ITM2C, LEF1, P2RY8, LZTR1, EVL, CHMP7, IL27RA, PRPF19, SKAP1, FLT3LG, IL23A, ABHD14B, MAN1C1, EPHX2, HAPLN3, SRM, MLLT6, TMEM109, CARD11, ARL2, NT5C, ICAM2, RCC2, BACH2, SPOCK2, NUP210, TIPE1, HSP90AB1, DDX24, NGRN, RPUSD2, SPAG7, NAT9, PLEKHB1, LDLRAP1, ATP13A1, MRPL17, NDUFB8, SLC25A42, ATP8B2, IMPDH2, PASK, NELL2, CD6, ABLIM1, TMEM63A, ERP29, RRS1, GOLGA8A, APRT, ALKBH2, ITPR3, ID3, TUBB, TRPV2
Column: 12035_2025_4953_MOESM9_ESM.xlsx-Table_S5_WGCNA-yellow模块筛选基因-x

Genes (65): NUP214, SLC22A4, APH1B, KLHL8, SORL1, SORT1, RNASEL, MAPK14, SH3GLB1, MMP9, ST6GALNAC3, KIF1B, SLC22A15, DYSF, TSEN34, MTX1, RRAGD, TLR8, TLR2, SLC2A3, IRAK3, RAB32, GYG1, CPD, SIRPB1, KCNJ15, AQP9, MTF1, F5, MKNK1, IFNAR1, SPTLC2, ENTPD1, CLEC4E, CKLF, CCNL2, ITGAM, EIF4E3, LMNB1, HECW2, GK, CHIC2, SRPK1, ZNF438, STAT3, F12, ANXA3, IL18RAP, ARHGAP26, SLC12A6, TXN, CKAP4, CLEC4D, SIPA1L2, NPL, LIN7A, MCEMP1, CPEB4, CR1, PHF21A, PHTF1, ARG1, RYBP, TLR5, PLXDC2
Column: 12035_2025_4953_MOESM10_ESM.xlsx-Table_S6_WGCNA-brown模块筛选基因-x

Paper: PMC12367933
